Paper: PMC5911802
Gene lists read by software from the paper's tables and supplementary files (Rummagene). Names were converted to human gene symbols, whatever the organism studied; row order is not kept.

Column: fphys-09-00367.nxml--Unnamed_8
Caption: modification of aquaporin-9 increases the cation permeability of the RBC membrane (Kucherenko et al., 20**1**)  Hereditary stomatocytosis pedigrees and other cation-leaky membrane disordersGeneRHAGSLC2A1SLC4A1n.t.ABCB6FAM38AKCNN4
Genes (6): ABCB6 KCNN4 PIEZO1 RHAG SLC2A1 SLC4A1
